Gene lists read by software from the paper's tables and supplementary files (Rummagene). Names were converted to human gene symbols, whatever the organism studied; row order is not kept.

Genes (5): CXCL12 GATA1 IL6 NFE2 SPI1
Column: 13287_2024_3941_MOESM1_ESM.docx-0-Target_genes

Paper: PMC11437967
